Source: Rummagene, which extracts columns of genes from supplementary tables. Genes are given as human symbols even where the study used another organism, and not in the table's order.

Genes (17): MLXIPL ABCG1 RIPOR2 PTPN1 ANXA2 COPG1 SMIM20 RREB1 GSR ULK4 SLF1 CXCL5 GALR1 CHST11 TEX101 ERCC6L2 SFMBT2
Column: Table_1.xlsx-LNA1_24-Unnamed_25; Table_1.xlsx-LNA1_24-Unnamed_26
Caption: differentially accessibile upon MIAT silencing by LNA4 at 24 and 72 h, respectively ( **Table S1**)  Click here for additional data file

Genes (45): CTNNB1 BPIFB4 CLSTN1 KDM6A GPAM ZSCAN12 PDLIM1 ABTB2 PLCG1 IFIT1 XCR1 FAM3B IRS1 ACTL7B VWC2 IL34 ICE1 COQ2 XAF1 ACSL3 RXFP1 PDHA1 SLC30A1 DNMBP CPT1C OTOF ITGB1 IGSF9B NUCKS1 GNAQ SLC35A5 TLR7 PDK1 ELOVL3 ACTN1 ETNPPL NARS2 GRIA1 PHTF1 DEFB113 MLEC B3GNT2 CENPU SMIM29 LRRN2
Column: Table_1.xlsx-LNA1_72-Unnamed_25; Table_1.xlsx-LNA1_72-Unnamed_26
Caption: differentially accessibile upon MIAT silencing by LNA4 at 24 and 72 h, respectively ( **Table S1**)  Click here for additional data file

Genes (109): DUSP6 PFKP RREB1 DIS3L2 EDN1 EIF5B ZNRF4 UBE2G1 PTPRH SREBF1 RIPOR2 C1QL3 YWHAZ HERC3 WWOX C6orf62 KRR1 CAMK2D WDR86 PRKCQ NIBAN2 C2CD4A FBLN1 SHISA2 ZNF281 RASGEF1B NSMAF HPN TGFBR3 ZC3H12C PDE4B HPSE FHAD1 PLAT ERCC6L2 OLFM4 CP MAP3K7 DNAJB14 RNF213 DTNBP1 PDS5B DUSP10 TAFA1 ANK2 EGLN2 ARL6IP1 PARD3B FRMD4A CNIH1 NEUROD4 GPR25 EDAR CYSLTR2 OSBPL3 PHLDA1 COLQ GCNT1 FCRLB TLR2 CXCL13 CD70 PAM RANBP9 SMARCA2 ZFP36L1 GRM2 MOCS3 TAFA3 SFMBT2 IER3IP1 MAF NR3C1 STMND1 CR2 PLXNC1 FAM178B SLF1 CFAP299 INSM1 TMCO2 TMEM209 CXCL5 AOAH CD28 MYO1B WDR20 DNM3 PLCL2 POLE2 GATA3 SPRED2 ATXN1 CLIC5 SLC25A19 KRT7 ANXA2 TXLNB CAPZB S100A10 CEMIP2 SMIM20 FBXL5 HDAC9 MECOM APOA1 KMT2E TIMD4 TP53BP1
Column: Table_1.xlsx-LNA4_24-Unnamed_25
Caption: differentially accessibile upon MIAT silencing by LNA4 at 24 and 72 h, respectively ( **Table S1**)  Click here for additional data file

Genes (110): GATA3 WWOX STMND1 RANBP9 SLC25A19 ZNF281 CNIH1 CP NEUROD4 CAMK2D TAFA3 GPR75-ASB3 SHISA2 MOCS3 SREBF1 PLXNC1 PAM KRR1 PLAT CYSLTR2 NSMAF CXCL5 COLQ PTPRH SFMBT2 SMIM20 HPN GCNT1 CD70 CXCL13 ERCC6L2 HERC3 TP53BP1 MYO1B IER3IP1 SPRED2 TMEM209 ZFP36L1 RASGEF1B INSM1 GRM2 CFAP299 PRKCQ DUSP6 ZNRF4 TXLNB CAPZB DTNBP1 ARL6IP1 GPR25 S100A10 FCRLB DIS3L2 HPSE C2CD4A PLCL2 PHLDA1 PFKP UBE2G1 EIF5B CR2 KMT2E NIBAN2 TGFBR3 EGLN2 CD28 PDE4B EDAR WDR86 DNM3 MAF AOAH RIPOR2 KRT7 FAM178B POLE2 CLIC5 APOA1 YWHAZ DUSP10 PARD3B TLR2 FHAD1 SLF1 ANK2 RNF213 OLFM4 TMCO2 ZC3H12C MECOM CEMIP2 ANXA2 SMARCA2 C6orf62 C1QL3 ATXN1 HDAC9 MAP3K7 PDS5B FBLN1 TAFA1 FRMD4A FBXL5 DNAJB14 RREB1 EDN1 WDR20 NR3C1 TIMD4 OSBPL3
Column: Table_1.xlsx-LNA4_24-Unnamed_26
Caption: differentially accessibile upon MIAT silencing by LNA4 at 24 and 72 h, respectively ( **Table S1**)  Click here for additional data file

Genes (269): RASGRP3 ATG14 CSRP2 HADH NABP1 GLYAT JADE1 TMEM9B CD6 B3GNT2 FIG4 VRK2 CLCN3 DAD1 HS3ST5 CFAP53 PC ITPKC ABCG8 BCL6 ZCCHC8 PPIF CLSTN1 MXD1 DMBT1 RAB19 SHC3 LRRC8C RGCC MRPL15 TGFA SEC63 MLH1 MDFIC SPOCK3 TMEM237 RNF125 IL7R TMCC1 ELP3 IPO11 WDR75 TNPO3 EMILIN3 RBPJ RTKN2 IGSF9B DHRS12 SLC4A10 TRIB1 MYEOV GAL ENOX1 YPEL5 GSDME FEZ1 TTC14 ERCC4 UBE2O GOLGA1 NARS2 DOCK2 PRKAG2 TEX101 CUL2 GRIA1 MYO5A ST6GALNAC3 STXBP6 ERLIN1 INSYN2B LEF1 SNX8 HLA-G KLF5 DCLK2 PPP3CC SIPA1L1 ARID5A TMEM135 DTNBP1 LGMN WWC1 ADGRF4 BTBD9 PLCG1 KIF2A ZNG1B GM2A TRMT6 BORCS5 SNIP1 TNC ITSN2 ABTB3 HGSNAT MYO7A BCL2L14 CD226 CARMIL1 CAP1 C6orf62 GRM2 HAVCR1 CLIP1 ECH1 GCOM1 ETNPPL ARPC4 KIF16B ABHD17B PTPN1 RAG2 CCDC91 PDE4B PLLP FLNB RAB22A COQ2 SGPL1 GAS7 REEP5 WDFY2 ARMC9 BCAR1 MRPS28 KIF23 USP35 BCL2L10 LIMA1 RASL11B ZC3H12C TMEM200A PDCD6IP PPP1R2 RASA2 CLNK NYX GCNT4 SERPIND1 ZMYND11 FOXJ3 ZNF396 EIF3M TRIM2 HNF1B RXFP1 FRMD6 RHOB CCDC50 SPEN TCF20 ATXN1 RNF4 MARCHF3 CCDC190 CSF1R RBBP7 AQP10 RTN3 DDX60L PFDN1 RBM3 TEX9 ZFP64 PTPRJ PRUNE2 MS4A6A G2E3 PRLHR KDM3A ASAP1 GNA14 MRAS SSUH2 CTNNB1 GALNT5 SND1 ISCA1 NIFK ACOT6 TNFRSF9 PDE7B UVSSA RNF8 PIM1 GNRH2 SERPINE2 OAZ2 TTC39B CDK6 RETREG1 GRAMD1B H3-5 IL12RB2 GLTP HOOK3 ELF1 ABI1 DLEU7 OAZ3 RAI14 ARHGAP24 PARD6B AKT3 GPRC5A GRHL3 AKIRIN2 GK SHISA2 SCN3B NHSL1 ACHE PTGER2 IFT57 PRMT3 GBF1 LYVE1 ASRGL1 C1QL3 PDLIM1 PIP5K1B SDE2 LASP1NB BCAR3 CAMK2N1 STAT4 CLDN18 NPAS3 SNX27 C1GALT1 ABTB2 REM2 HABP4 MKRN2 FOXC1 ERBIN TMEM200C MTMR3 DTL DOCK10 C7orf33 ERN1 TRIM71 EGLN3 PROKR2 NPAS2 ADNP QSOX1 KMT2C AMHR2 ADAMTS17 ABCA4 TEX22 MARCKSL1 RPS17 CCNP LDHAL6B CUL3 OAT DARS1 DENND3 COL3A1 SERPINB2 CDADC1 BCL2 GRK5 KDM6A UBXN7
Column: Table_1.xlsx-LNA4_72-Unnamed_25
Caption: differentially accessibile upon MIAT silencing by LNA4 at 24 and 72 h, respectively ( **Table S1**)  Click here for additional data file

Genes (265): NIFK SGPL1 ECH1 KIF16B GRK5 MRAS MS4A6A GSDME CLIP1 ERCC4 TCF20 ATG14 PDLIM1 DARS1 PPP1R2 GNRH2 HGSNAT ZNF396 MKRN2 PDCD6IP HAVCR1 OAZ3 OAT EMILIN3 MYO7A SSUH2 TEX22 NABP1 PFDN1 ISCA1 MTMR3 ARID5A OAZ2 SDE2 AQP10 MRPS28 COL3A1 FOXJ3 ADAMTS17 EGLN3 PROKR2 SLC4A10 ZFP64 BCL6 GOLGA1 WWC1 RTN3 CCDC91 CSRP2 FOXC1 TNC NPAS3 TEX101 RNF125 TMEM135 RAI14 RNF8 CTNNB1 ABHD17B SND1 NPAS2 COQ2 KDM6A BORCS5 SIPA1L1 ERBIN VRK2 ABCA4 SERPINE2 AMHR2 TMEM200A ITPKC C6orf62 MXD1 SHC3 PARD6B RAG2 TEX9 GCOM1 TMCC1 MYEOV GRIA1 PDE7B DTL TRIM2 GM2A ARPC4 CLSTN1 ABCG8 USP35 DCLK2 LDHAL6B LASP1NB CCDC50 GRAMD1B BCAR3 TMEM200C GCNT4 PTGER2 RAB19 MARCKSL1 WDFY2 BCL2L10 SERPIND1 PRUNE2 TGFA NHSL1 RGCC DTNBP1 GPRC5A CFAP53 SEC63 ELP3 RNF4 DAD1 ETNPPL CD226 UVSSA ERN1 GK PRMT3 ADNP PDE4B RXFP1 TMEM237 BCAR1 ST6GALNAC3 GALNT5 G2E3 RBBP7 IGSF9B SNX27 MRPL15 KIF2A PRLHR CD6 JADE1 GLYAT CLDN18 GLTP CAMK2N1 WDR75 DOCK2 GRHL3 NARS2 H3-5 REEP5 ZC3H12C DOCK10 RAB22A GAL ARHGAP24 MDFIC TTC14 CDADC1 TMEM9B AKIRIN2 ITSN2 ENOX1 PLLP CSF1R IFT57 BTBD9 FIG4 RTKN2 PIM1 EIF3M TRIB1 LEF1 BCL2L14 ZNG1B CARMIL1 SERPINB2 INSYN2B CUL3 HNF1B CAP1 CLNK C1QL3 ERLIN1 RASA2 YPEL5 LRRC8C FLNB HABP4 TNFRSF9 C1GALT1 CCDC190 UBE2O LIMA1 ABTB3 SPEN HADH STXBP6 MLH1 RASGRP3 GRM2 ZMYND11 ASRGL1 FRMD6 IL7R PTPN1 ELF1 PRKAG2 CDK6 ACHE CCNP ACOT6 DDX60L SHISA2 RBM3 ABTB2 RPS17 TRMT6 DHRS12 ZCCHC8 TTC39B KMT2C DMBT1 HLA-G KLF5 QSOX1 RASL11B ADGRF4 ATXN1 AKT3 ARMC9 MYO5A ASAP1 PLCG1 REM2 GBF1 ABI1 LGMN PPIF SCN3B KIF23 TNPO3 IL12RB2 STAT4 GNA14 SNIP1 UBXN7 RHOB PTPRJ CUL2 BCL2 SNX8 KDM3A HOOK3 NYX PIP5K1B TRIM71 PC RETREG1 RBPJ PPP3CC DENND3 HS3ST5 C7orf33 CLCN3 SPOCK3 LYVE1 B3GNT2 GAS7
Column: Table_1.xlsx-LNA4_72-Unnamed_26
Caption: differentially accessibile upon MIAT silencing by LNA4 at 24 and 72 h, respectively ( **Table S1**)  Click here for additional data file

Genes (63): NFYA POU3F1 GTF2I HOXB9 MESP1 POU2F2 TBP TGIF2 TRIM63 MAF PRDM1 BATF FOXO1 ZNF217 IRF8 FANK1 RFX1 IRF7 NFYC IRF4 IRF3 E2F6 FOXO4 ING4 HOXB4 BCL3 AR HDAC1 FOSL2 IRX5 NFYB IRF5 MAZ IRF1 TCF12 ZNF263 POU2F1 LBX2 FOXM1 STAT3 IRF9 HOXB7 HOXB2 MAFA PPARA SMAD5 DBP YY1 TRIM28 MAFB HMGA1 IRF2 SMAD1 HLTF STAT1 PRRX2 ALX3 FLI1 GLI1 HOXA5 RAX2 BCL6 ETV7
Column: Table_1.xlsx-L1_72_TFBS-Unnamed_2
Caption: differentially accessibile upon MIAT silencing by LNA4 at 24 and 72 h, respectively ( **Table S1**)  Click here for additional data file

Genes (104): HOXB2 TGIF2 E2F6 MAF TEF HOXB4 PPARG TRIM28 CTCFL RREB1 MAFA HMX3 IRF8 KLF3 FOXO3 FOXJ1 SMAD1 FOXO4 ALX3 NR4A2 DBP BCL6 STAT5A HOXB3 GLI3 AR IRX5 ESR1 ZNF217 TRIM63 RORA NRL BCL3 ZNF263 RXRA MAZ IRF1 ATF5 SALL2 ZNF92 IRF2 MESP1 TEAD4 MYB FANK1 SPI1 YAP1 BATF MAFK IRF7 RAX2 SATB1 POU2F1 PRDM1 NFKB1 ATF6 EOMES TBP SOX13 MITF CTCF HSF1 MGA TCF12 SMARCC2 SMAD3 GTF2I PPARA PBX3 HOXB9 MEIS3 YY1 BCLAF1 IRF3 POU6F1 FOSL2 HOXB7 MAFB HLTF SMAD4 GLI1 LBX2 HOXA5 PRRX2 POU3F1 FOXP3 MYOG HMGA1 IRF9 STAT4 PRDM16 LEF1 FOXJ3 FOXO1 FOXM1 SMAD5 PLAG1 IRF4 STAT3 KLF5 ING4 POU2F2 FOXJ2 NR4A1
Column: Table_1.xlsx-L4_24_TFBS-Unnamed_2
Caption: differentially accessibile upon MIAT silencing by LNA4 at 24 and 72 h, respectively ( **Table S1**)  Click here for additional data file

Genes (121): POU3F1 LBX2 MAZ GLI1 FOSL2 ATF5 SMARCC2 KLF3 CTCF MYOG ZNF367 SALL2 IL6 HOXB7 MEIS2 STAT1 NR4A1 TCF7L1 TEF MAFK FOXO3 NRL HOXB2 TGIF2 MESP1 FOXJ1 MAFA IRF9 YY1 TRIM63 TEAD4 MGA FOXO1 MITF RREB1 HSF1 FOXP3 HLTF NFKB1 SOX13 FOXB1 FOXM1 IRF3 ID1 ING4 MAF POU2F1 ZNF217 SATB1 GLI3 LEF1 PRDM16 SMAD1 IRF7 SMAD4 E2F6 FOXO4 RARG ATF6 ZNF263 HDAC1 HOXB4 TCF12 HMGA1 YAP1 NFE2 IRF1 FLI1 TRIM28 PBX3 RFX1 MAFB AR ZNF675 BCLAF1 FANK1 STAT4 HOXB9 DBP TEAD1 IRX5 IRF2 BDP1 IRF8 NFE2L2 ESR1 POU2F2 SMAD3 BATF MYB FOXJ2 REST HSF2 GTF2I NR5A1 HOXA5 RXRA VDR EOMES IRF4 ESR2 HMX3 CTCFL PRDM1 PLAG1 PPARG STAT5A TBP PITX1 SPI1 NR4A2 KLF5 FOXJ3 EBF1 SMAD5 BCL6 BCL3 STAT3 ZEB1 PPARA MEIS3
Column: Table_1.xlsx-L4_72_TFBS-Unnamed_2
Caption: differentially accessibile upon MIAT silencing by LNA4 at 24 and 72 h, respectively ( **Table S1**)  Click here for additional data file

Genes (15): ZBTB14 HES1 GTF2IRD1 EPAS1 XBP1 EGR1 EGR3 GTF2I HIF1A TP53 BCL6B MYC E2F2 BCL3 SMAD5
Column: Table_3.xlsx-Common_24h_275-Unnamed_2
Caption: and SMAD5, and at later a time point include HIC1 and NF-κB p-65 ( **Table S3**)  Click here for additional data file

Genes (15): ZBTB14 EPAS1 BCL3 MYC GTF2I BCL6B SMAD5 EGR1 REST GTF2IRD1 KLF3 EGR3 HES1 E2F2 HIF1A
Column: Table_3.xlsx-Common_dn_24h_214-Unnamed_2
Caption: and SMAD5, and at later a time point include HIC1 and NF-κB p-65 ( **Table S3**)  Click here for additional data file

Paper: PMC9242727
